Paper: PMC11326531
Source: Rummagene, which extracts columns of genes from supplementary tables. Genes are given as human symbols even where the study used another organism, and not in the table's order.

Column: v1.xml-Table_1-Gene
Genes (6): ANGPT4, CD109, GRK5, KCNS3, PREX1, UBE2Q2
